Source: Rummagene, which extracts columns of genes from supplementary tables. Genes are given as human symbols even where the study used another organism, and not in the table's order.

Genes (60): CD9, ITGB1, CD8A, CD24, B3GAT1, CR2, FUT4, SELP, CD58, ANPEP, CD7, CD74, CD2, CD55, CD52, CD46, CD53, MME, ITGB2, CD70, CD28, TFRC, CD68, CD34, PTPRC, ICAM3, CD44, CD59, CD14, ITGB3, NCAM1, CD40, FCGR1A, CD36, PECAM1, CD63, CD69, CR1, NT5E, CD47, CD37, FCER2, ITGA2B, CD19, CD4, CD48, CD22, CD5, DPP4, ENTPD1, CD72, CD38, CD33, CD6, CD27, CEACAM8, ICAM1, TNFRSF8, SPN, ITGAV
Column: 41598_2021_85096_MOESM2_ESM.xlsx-S4_CD_GENEPY_ADJUSTED-Sample_ID; 41598_2021_85096_MOESM2_ESM.xlsx-S1_CD_GENEPY-Sample_ID
Caption: from patients and controls at the point of recruitment to the study. Of the **1**  Supplementary Information 2

Paper: PMC7973505
